Source: Rummagene, which extracts columns of genes from supplementary tables. Genes are given as human symbols even where the study used another organism, and not in the table's order.

Genes (17): PIK3CD, GSK3A, RPS6, TSC1, GSK3B, TSC2, RICTOR, PDCD4, PIK3CB, PDPK1, RPTOR, PTEN, PIK3CG, MTOR, RHEB, PIK3CA, MLST8
Column: fmed-04-00150.nxml--Protein_gene_name
Caption: has shown effects on EOS in vitro and in vivo. As shown in Table **2**  Proteins present in human blood eosinophil (EOS) and involved in the phosphoinositide 3-kinase/mammalian target of rapamycin pathwayAKT1 (PKB)AKT2 (PKB)FKBP1A (FKBP12)GSK3AGSK3BINPP5D (SHIP)MLST8MTORPDCD4PDPK1PIK3CAPIK3CBPIK3CDPIK3CGPTENRHEBRICTORRPS6RPS6KB1 (p70S6K)RPS6KB2 (p70S6Kb)RPTORTSC1TSC2

Paper: PMC5609579
